Paper: PMC3362329
Gene lists read by software from the paper's tables and supplementary files (Rummagene). Names were converted to human gene symbols, whatever the organism studied; row order is not kept.

Column: ebo-8-2012-207.nxml--Ensembl_code; ebo-8-2012-207.nxml--Gene_name_OrthoMam
Caption: 15 genes were sampled in order to obtain an alignment with approximately 50,000 nucleotides (**Table 1**)  Orthologous gene groups downloaded from the OrthoMam database used to compose the nuclear datasetATP2B1SLC4A10TAOK1PBRM1MGEA5HLTFDRP2RAB3GAP1DGKIPPFIBP2SART3FLT3KIAA0090EML4KIT
Genes (15): OGA KIT DGKI TAOK1 PPFIBP2 RAB3GAP1 PBRM1 EMC1 SLC4A10 ATP2B1 DRP2 SART3 HLTF FLT3 EML4
